Source: Rummagene, which extracts columns of genes from supplementary tables. Genes are given as human symbols even where the study used another organism, and not in the table's order.

Genes (5): HSPA5, MUC2, GAPDH, XBP1, DDIT3
Column: fmolb-11-1418876.nxml-TABLE_1-Gene

Paper: PMC11599736
